Paper: PMC12525388
Gene lists read by software from the paper's tables and supplementary files (Rummagene). Names were converted to human gene symbols, whatever the organism studied; row order is not kept.

Column: ijms-26-09545.nxml-Table_5-Type_of_MMP
Genes (5): MMP8, MMP9, MMP14, MMP2, MMP13
